Paper: PMC12779571
Source: Rummagene, which extracts columns of genes from supplementary tables. Genes are given as human symbols even where the study used another organism, and not in the table's order.

Column: 41586_2025_9754_MOESM1_ESM.xlsx-Supplementary_Table_4-Supplementary_Table_4_T_cell_related_gene_signatures_used_in_this_study
Genes (234): PDCD1, CUEDC2, TRIM21, MLEC, CCPG1, SUSD3, ALOX5AP, ITGB7, GZMB, LRRN3, CAT, CD63, GLO1, NCF4, TOX, CD3G, POLR3GL, PCED1B, CARD16, CTSW, ARHGAP9, ILK, TRAF3IP3, SH3BP1, HSBP1, PLEKHO1, RAB27A, PLSCR1, HMGN3, TSG101, NUDT5, IL16, COMMD8, GNPTAB, CSNK2B, LMO4, FIBP, RBM4, HOPX, TIGIT, CDK2AP2, TSEN54, GSDMD, MRFAP1L1, HLA-DPB1, PIN4, NLRC3, CD9, LAYN, GIMAP1, ABTB1, HM13, XAB2, SDHA, IL4R, ITGAE, PHPT1, TESPA1, SLC1A4, CXCR6, RHOC, SLF1, IFI6, TMEM204, RBPJ, PLEKHF1, TNFRSF1A, ASB2, HCST, PTMS, ADGRG1, ARPC1B, LPCAT4, SYTL3, MPST, CCDC69, MYO1F, EEF1G, HLA-DRB5, C12orf75, GATA3, KLRB1, STXBP2, CCS, SMC4, AKNA, C22orf39, TNFSF10, CHST12, PRDX3, RASAL3, DYNLL1, CST7, CAPN1, ARRDC1, ID2, PLEKHA1, ACP5, UCP2, CASP1, SYNGR2, CRIP1, GALNT2, CCND2, PYCARD, PRF1, SAMSN1, GRINA, HTRA1, GOLGA8B, ITGB1, SIT1, ITGAL, MT1F, HADHB, EIF4A1, GIMAP6, TAP1, HLA-DPA1, MANF, VAMP5, GNLY, CD8B, PCID2, GPR68, GRAP2, ARL6IP1, CD27, GZMA, SP140, PLPP1, ACTA2, PTTG1, TMEM14A, KIR2DL4, MGAT1, APEH, ORAI3, NDFIP2, ACO2, PDIA6, PPM1M, LYST, YPEL2, ERN1, CDC25B, HLA-DMA, DAXX, SLAMF1, NSMCE1, HDLBP, BACC1, APOBEC3C, CXCL13, NKG7, HLA-DRB1, TADA3, PTPN6, SKA2, SNAP23, APOBEC3G, LBH, STAM, EIF4EBP1, CD82, AIP, ENTPD1, DAPK2, MOB3A, SLA2, IGFLR1, CTNNB1, CALCOCO2, ABI3, MIS18BP1, IL2RB, ATP10D, EFHD2, HMOX1, CCDC85B, MCM5, LCP2, ETFB, CALM3, ACAA2, PLAAT3, OXNAD1, MYO1G, CD70, NME2, SASH3, CARS1, SLFN5, PTPRCAP, GPR25, IL27RA, NDUFA13, NELL2, CCL4, JAML, MAST4, ITGA1, BST2, CAPG, TSPAN14, FAAP20, GSTO1, CALHM2, DNPH1, NEK1, BTN3A2, TBC1D10C, IFI35, CCL5, PDHB, TNFRSF1B, ZGPAT, FKBP1A, ISG15, MRPL16, PDIA4, C14orf119, LAG3, THEMIS, CCM2, MTG1, ECH1, CTSC, CD2BP2, ASF1A, CLIC3, MAP4K1, CD8A, DUSP4

Column: 41586_2025_9754_MOESM1_ESM.xlsx-Supplementary_Table_4-Unnamed_1
Genes (97): CCNH, HLA-DQA1, KLF2, PGAM1, CD27, FAM3C, APOBEC3G, LAG3, GZMH, PKM, PLPP1, ASXL2, MTSS1, KIR2DL4, FABP5, IFNG, FOSB, NFKBIA, GEM, HLA-DRA, GZMA, ADGRG1, HLA-DRB1, TNFRSF18, TNFRSF9, MYADM, BATF, LAYN, VCAM1, KRT86, CTSD, PARK7, CD69, IGFLR1, TIGIT, ACP5, TNIP3, PSMB9, FKBP1A, HLA-DPA1, ATF3, SIRPG, CDKN1A, NKG7, HLA-DQB1, CARD16, NDFIP2, GNLY, CXCR6, CST7, CTLA4, PTGER4, ENTPD1, CXCL13, CTSW, HAVCR2, KLF6, ID3, DUSP4, SNAP47, CD74, CCL5, GALNT2, HLA-DPB1, DDIT4, HMOX1, CD63, KLRD1, RAB27A, LAIR2, SOCS1, BTG2, CHST12, CD38, CTSC, ATP8B4, KLF3, KLRC2, PIK3R1, SC5D, SLA2, CLEC2B, HLA-DRB5, CCL3, HLA-DMA, CSRNP1, DUSP1, PRF1, SELL, GZMB, AHI1, RBPJ, TXNIP, CRTAM, NAB1, LYST, GAPDH

Column: 41586_2025_9754_MOESM1_ESM.xlsx-Supplementary_Table_4-Unnamed_2
Genes (71): SNAP47, PRF1, CLIC3, MYL6B, HLA-DPA1, CTLA4, HLA-DRA, CXCR6, HLA-DMA, LMCD1, DNPH1, TOX, TOX2, CHST12, AFAP1L2, MYO1E, TYMS, GNG4, AKAP5, ACP5, FAM3C, LAYN, IGFLR1, MTSS1, HAVCR2, HMOX1, MS4A6A, TSHZ2, HLA-DRB1, PYCARD, TNS3, CCDC50, PTMS, CAV1, CSF1, SLC1A4, INPP5F, LSP1, TNFSF4, PLPP1, SIT1, ADGRG1, ZBED2, LAG3, TUBB, KRT86, RDH10, HOPX, ELAPOR1, CXCL13, MCM5, VCAM1, PON2, CD27, NMB, NUDT1, PDCD1, CD38, SLC2A8, CDKN2A, HLA-DQA1, CKS1B, GALNT2, GOLIM4, HIPK2, FXYD2, ABHD6, CD70, NUSAP1, ENTPD1, GEM

Column: 41586_2025_9754_MOESM1_ESM.xlsx-Supplementary_Table_4-Unnamed_3
Genes (26): GADD45B, MBP, KLF3, C1orf21, RORA, ITGA5, TNFSF14, TCF7, ANXA1, RARA, CD300A, IL7R, MYC, AUTS2, GPR183, PERP, SATB1, ANTXR2, SELL, MATK, CCR7, GLUL, BACH2, AOAH, EPHA4, S1PR1

Column: 41586_2025_9754_MOESM1_ESM.xlsx-Supplementary_Table_4-Unnamed_4
Genes (98): UBC, NAB1, OSBPL3, UBB, ACTB, PRKCH, ARL6IP5, TPI1, CD200, TOX, ALDOA, TRAF5, PTPN7, H3-3B, OGA, SRSF1, ANKRD10, TNFRSF9, WARS1, HLA-DMA, SNAP47, ARID4B, PTPRCAP, CD8B, FABP5, DUSP2, KLRK1, DGKH, TAP1, CADM1, CD2, SNX9, LDHA, IRF9, PDE7B, IGFLR1, ITM2A, ATP5F1B, HNRNPC, VCAM1, HLA-DRB1, RNF149, TMBIM6, HSPB1, NSUN2, ZDHHC6, ETV1, SPDYE5, CBLB, LYST, B2M, STAT3, RAPGEF6, DDX5, IFI16, IRF8, TIGIT, HNRNPK, PGGHG, RGS4, PAM, HAVCR2, MATR3, CD27, FCRL3, LSP1, CD74, RNF19A, PDCD1, IRAG2, CTLA4, GBP2, CALM2, FAM3C, CD8A, COTL1, HSPA1B, IL2RG, PRF1, STAT1, TBL1XR1, LITAF, PTPN6, TBC1D4, RGS2, LAG3, HLA-DQB1, FCMR, ID3, TNFRSF1B, HSPA1A, IDH2, ETNK1, SRGN, EID1, RASSF5, SLA, FYN

Column: 41586_2025_9754_MOESM1_ESM.xlsx-Supplementary_Table_4-Unnamed_5
Genes (89): ZFP36L2, ANXA4, NOSIP, PDE6G, SLCO3A1, IL7R, BIN1, GADD45B, CD8B, ATM, IFT38, HSD17B11, GIMAP7, FGFBP2, LYAR, ODF2L, CD27, STK38, ZNF683, PPP2R5C, RNASET2, CRBN, CDC25B, AHNAK, S1PR1, GPR155, KLHL24, S100A4, SLAMF6, RASA3, VNN2, PIK3IP1, UBXN11, IL10RA, TRADD, LDLRAP1, SELL, CD52, CLIC3, SAMD3, EMP3, EPB41, GIMAP4, CDC42SE1, PLEC, VCL, TXNIP, RCBTB2, SORL1, RAMP1, ANXA1, P2RY8, DND1, PLP2, ISG20, LEF1, MED15, TCF7, ERN1, SIGIRR, MCUB, C16orf54, RIPOR2, YPEL3, S100A6, C11orf21, MYC, TSPAN32, PXN, TSC22D3, SYNJ2, VSIR, S100A10, KLF2, CD55, FCMR, RASGRP2, ZNF276, S1PR4, AQP3, LGALS3, GZMM, SH3BP5, R3HDM4, LITAF, DDI2, CLEC2B, FBXL8, MXI1

Column: 41586_2025_9754_MOESM1_ESM.xlsx-Supplementary_Table_4-Unnamed_6
Genes (30): NAB1, PDE7B, PAM, CXCL13, ENTPD1, TIGIT, HIPK2, HAVCR2, CRTAM, VCAM1, SNX9, GZMB, IGFLR1, SIRPG, ITM2A, HOPX, METRNL, CTLA4, DUSP4, PRF1, KLRD1, LYST, DGKH, LAG3, ATP8B4, TNFRSF9, FABP5, CBLB, AHI1, PRDM1

Column: 41586_2025_9754_MOESM1_ESM.xlsx-Supplementary_Table_4-Unnamed_7
Genes (95): PHLDA1, HIPK2, SH2D2A, BHLHE40, UBE2F, TANK, GLCCI1, SLA, CD38, TIGIT, HLA-DMA, CBLB, PTPRJ, NR3C1, DGKH, BCL2L11, FAM3C, SPTAN1, SNX9, AHI1, NCALD, MAN1A1, FABP5, LAG3, GAPDH, SLC7A5, TNFRSF1B, VCAM1, RBPJ, IGF2R, IGFLR1, METRNL, MBD2, HLA-DQA1, TOX, CCL5, PKM, WHRN, PTPN22, PDE7B, TRPS1, KLRD1, CXCR6, IL2RB, GZMB, CTLA4, PDCD1, SRRT, CD8A, RNF19A, MAP4K3, BATF, ASXL2, PAM, TNFRSF9, DAPK2, PTPN11, ATXN1, SIPA1L1, SNAP47, TSPAN5, ATP8B4, CD82, RAB27A, PDE4D, NAB1, HAVCR2, PRDM1, DUSP5, IQGAP1, PRF1, CXCL13, NFIL3, ZNRF1, ENTPD1, NKG7, TBC1D4, HOPX, AGFG1, SIRPG, RNF115, TOX2, CTSD, PTMS, CRTAM, MCTP2, RIN3, HLA-DRB1, FUT8, LYST, DTHD1, DUSP4, CFLAR, IRAG2, ITM2A

Column: 41586_2025_9754_MOESM5_ESM.xlsx-Fig_3g-Unnamed_1
Genes (50): TNF, COL4A4, FN1, HLA-B, CDH1, TNFSF9, HLA-G, CXCL11, HLA-E, VCAM1, THBS1, C3, CD70, VCAN, PVR, CXCL16, APOE, ADAM17, PDCD1LG2, PSEN1, B2M, TF, TIMP1, LAMA1, CD274, MMP9, IL15, SPP1, CXCL10, TYROBP, CD55, TGFB1, CCL4, CXCL9, CCL3, CD86, CD59, CD48, BTLA, LAMA4, CCL5, SEMA7A, ICAM1, SELPLG, ITGB2, CD58, CD80, CD47, TRAF2, IL6

Column: 41586_2025_9754_MOESM5_ESM.xlsx-Fig_3g-Unnamed_2
Genes (48): TIGIT, CD226, ITGB1, CXCR6, ITGAV, ADGRE5, ITGA4, PLXNC1, LDLR, ITGB2, IL2RB, CD8A, ITGAE, KLRC1, KLRG1, CD47, CD2, KIR2DL4, IL2RG, TNFRSF14, CD44, CD244, NCSTN, ITGB7, TFRC, KLRK1, PDCD1, CD27, TNFRSF1A, TGFBR2, ITGAL, NOTCH1, SELL, TNFRSF1B, NOTCH2, CTLA4, CD96, KLRC2, CD46, CCR5, SIRPG, CD28, IL6ST, KLRD1, SPN, CXCR3, TNFRSF9, CD63

Column: 41586_2025_9754_MOESM11_ESM.xlsx-EDF_5j-Unnamed_1
Genes (30): CXCL16, CD274, C3, SEMA7A, CCL5, VCAN, TNFSF9, TNF, SIRPA, HLA-G, FN1, TF, PVR, LAMA1, CD58, CXCL11, HLA-E, ADAM17, HLA-B, CXCL9, CDH1, SPP1, ICAM1, HLA-F, PSEN1, IL15, TRAF2, VCAM1, CXCL10, CD48

Column: 41586_2025_9754_MOESM11_ESM.xlsx-EDF_5j-Unnamed_2
Genes (35): SPN, ITGAV, CD2, ITGAL, CD46, IL2RG, CD96, CD47, KLRC2, CXCR3, KLRG1, TIGIT, CD44, NOTCH2, KLRK1, ITGB7, NOTCH1, IL2RB, CXCR6, KIR2DL4, PLXNC1, ITGB1, ITGA4, PDCD1, TNFRSF1A, TNFRSF1B, TFRC, ITGAE, KLRD1, NCSTN, CD226, CD8A, CCR5, ITGB2, TNFRSF9

Column: 41586_2025_9754_MOESM12_ESM.xlsx-EDF_6g-Unnamed_1; 41586_2025_9754_MOESM12_ESM.xlsx-EDF_6g-Unnamed_17
Genes (30): TYROBP, VCAN, FN1, CCL4, CD274, TGFB1, CCL3, MMP9, C3, CCL5, ICAM1, CXCL16, B2M, CD48, CD47, THBS1, CXCL10, CD58, LAMA4, TNF, CXCL9, ADAM17, CD55, CD86, SPP1, HLA-E, PSEN1, CD80, HLA-G, IL1B

Column: 41586_2025_9754_MOESM12_ESM.xlsx-EDF_6g-Unnamed_2; 41586_2025_9754_MOESM12_ESM.xlsx-EDF_6g-Unnamed_18
Genes (32): ENG, ITGB1, IL12RB2, ADGRE5, KLRC1, SIRPG, TGFBR2, KIR2DL4, CD47, KLRK1, PDCD1, CD44, NOTCH1, CCR5, ITGAV, ITGAL, CXCR6, KLRC2, NOTCH2, TNFRSF1B, NCSTN, CD46, CD8A, SPN, CD28, CXCR3, ITGB2, CTLA4, CD2, TNFRSF1A, KLRD1, CD244

Column: 41586_2025_9754_MOESM12_ESM.xlsx-EDF_6g-Unnamed_9
Genes (30): CXCL10, CCL5, CXCL16, PDCD1LG2, HLA-B, CD80, TGFB1, CCL4, VCAM1, CD48, CCL3, CD59, HLA-E, SEMA7A, CD86, TNFSF9, TYROBP, CD55, ADAM17, CXCL9, PSEN1, TNF, PVR, IL15, CD47, B2M, CD274, ICAM1, CD58, BTLA

Column: 41586_2025_9754_MOESM12_ESM.xlsx-EDF_6g-Unnamed_10
Genes (36): CD8A, CXCR6, NCSTN, SIRPG, CD2, CXCR3, KLRD1, CD96, CTLA4, CD244, CD28, KLRK1, IL2RB, ADGRE5, NOTCH2, CCR5, KLRC1, TNFRSF1B, TNFRSF1A, SPN, TIGIT, ITGA4, ITGAL, PDCD1, PLXNC1, TNFRSF14, ITGB2, KLRC2, ENG, IL2RG, TNFRSF9, ITGB1, ITGAV, CD226, NOTCH1, TGFBR2
